Paper: PMC3370893
Source: Rummagene, which extracts columns of genes from supplementary tables. Genes are given as human symbols even where the study used another organism, and not in the table's order.

Column: mv-v18-1384.nxml--Gene
Caption: The latest bovine genome sequence, Btau 4.0, contains seven genes in the equivalent region (**Table 6**)  Genes in the OHC-linked regionPTPN13SLC10A6C4orf36AFF1KLHL8HSD17B11NUDT9
Genes (7): NUDT9, HSD17B11, C4orf36, PTPN13, KLHL8, AFF1, SLC10A6
